Paper: PMC9849444
Source: Rummagene, which extracts columns of genes from supplementary tables. Genes are given as human symbols even where the study used another organism, and not in the table's order.

Column: 41467_2022_Article_32936.nxml--Nearest_Gene; 41467_2022_32936_MOESM3_ESM.xlsx-Supplementary_Data_7-Unnamed_6
Caption: The significant variants in the meta-analysis clustered in a total of **2**  Lead variants for 27 significant association loci in the genome-wide association study meta-analysis of otosclerosisEIF3HFAM20A (LINC01482)LTBP3MARK3ZNF438COL4A2 (COL4A2-AS2)RELNIP6K3MEPEAHSGSUPT3HIRX5PTX4ANAPC1MAML2TNFSF11CLDN23KCNRG (DLEU1)SEMA4DZC3H11BPREX1DNMT1TGFB1SMAD3CD109STX17 (STX17-AS1)EYA2
Genes (23): AHSG ANAPC1 CD109 CLDN23 DNMT1 EIF3H EYA2 IP6K3 IRX5 LTBP3 MAML2 MARK3 MEPE PREX1 PTX4 RELN SEMA4D SMAD3 SUPT3H TGFB1 TNFSF11 ZC3H11B ZNF438

Column: 41467_2022_32936_MOESM3_ESM.xlsx-Supplementary_Data_2-Unnamed_5; 41467_2022_32936_MOESM3_ESM.xlsx-Supplementary_Data_24-Unnamed_5
Caption: Based on International Classification of Diseases (ICD) diagnosis codes (versions 8, 9, and **1**)  Supplementary Data 1-26
Genes (11): EIF3H FAM20A KDR LTBP3 MARK3 MEPE NOX3 PTX4 RELN SUPT3H ZNF438

Column: 41467_2022_32936_MOESM3_ESM.xlsx-Supplementary_Data_8-Unnamed_6
Caption: Based on International Classification of Diseases (ICD) diagnosis codes (versions 8, 9, and **1**)  Supplementary Data 1-26
Genes (15): ANXA9 C11orf16 CCSER1 CD200 CSF1 DPYS FAM167A FHOD3 MAK PEAK1 PRRX1 RCN1 SIN3A SIPA1L1 SLC7A6

Column: 41467_2022_32936_MOESM3_ESM.xlsx-Supplementary_Data_9-Unnamed_5
Caption: Based on International Classification of Diseases (ICD) diagnosis codes (versions 8, 9, and **1**)  Supplementary Data 1-26
Genes (11): AHSG COA8 COL4A2 EHBP1L1 IP6K3 ITPR3 PCNX3 RIN1 SART1 TSGA10IP YIF1A

Column: 41467_2022_32936_MOESM3_ESM.xlsx-Supplementary_Data_10-Unnamed_5
Caption: Based on International Classification of Diseases (ICD) diagnosis codes (versions 8, 9, and **1**)  Supplementary Data 1-26
Genes (5): AHSG COL4A2 IP6K3 ITPR3 SEMA4D

Column: 41467_2022_32936_MOESM3_ESM.xlsx-Supplementary_Data_11-Unnamed_15
Caption: Based on International Classification of Diseases (ICD) diagnosis codes (versions 8, 9, and **1**)  Supplementary Data 1-26
Genes (16): CFL1 FMNL2 HOMER1 KDR LTBP3 MAML2 MARK3 MEPE PLXDC2 POMT2 PREX1 PTX4 RELN SUPT3H TRIM9 XKR6

Column: 41467_2022_32936_MOESM3_ESM.xlsx-Supplementary_Data_12-Unnamed_9
Caption: Based on International Classification of Diseases (ICD) diagnosis codes (versions 8, 9, and **1**)  Supplementary Data 1-26
Genes (13): CKB COL4A2 EHBP1L1 KDR LTBP3 MARK3 MEPE PLXDC2 RELN RUNX2 SUPT3H TRMT61A ZNRD2

Column: 41467_2022_32936_MOESM3_ESM.xlsx-Supplementary_Data_18-Unnamed_7
Caption: Based on International Classification of Diseases (ICD) diagnosis codes (versions 8, 9, and **1**)  Supplementary Data 1-26
Genes (27): AHSG AKAP11 ANAPC1 AP5B1 CFL1 DRAP1 EHBP1L1 HMGA1 IP6K3 ITPR3 KCNRG LTBP3 MAP3K11 MARK3 MEPE PCNX3 PREX1 PTX4 RELN SCYL1 SIPA1 SMAD3 SUPT3H TNFSF11 TRMT61A ZNF438 ZNRD2

Column: 41467_2022_32936_MOESM3_ESM.xlsx-Supplementary_Data_19-Supplementary_Data_18_Significant_genes_in_a_gene-based_analysis_with_MAGMA
Caption: Based on International Classification of Diseases (ICD) diagnosis codes (versions 8, 9, and **1**)  Supplementary Data 1-26
Genes (52): AHSG ANAPC1 AP5B1 AXL BAG5 BANF1 CCDC97 CD109 CFL1 CKB COA8 COL4A2 CTSW DNMT1 EHBP1L1 FOSL1 FRMD8 HNRNPUL1 IP6K3 ITPR3 KAT5 KCNK7 LTBP3 MAML2 MAP3K11 MARK3 MFHAS1 MLN MSRA OVOL1 PCNX3 PREX1 PYGM RASGRP2 RELA RELN RNASEH2C RUNX2 SART1 SCYL1 SEMA4D SF1 SIPA1 SNX32 SUPT3H TMEM151A TRMT61A UQCC2 XKR6 XRCC3 ZFYVE21 ZNRD2

Column: 41467_2022_32936_MOESM3_ESM.xlsx-Supplementary_Data_21-Supplementary_Data_20_Replication_of_candidate_gene_variants
Caption: Based on International Classification of Diseases (ICD) diagnosis codes (versions 8, 9, and **1**)  Supplementary Data 1-26
Genes (6): BMP2 BMP4 COL1A1 FOXL1 RELN TGFB1

Column: 41467_2022_32936_MOESM3_ESM.xlsx-Supplementary_Data_22-Supplementary_Data_21_Summary_of_colocalization_with_eQTL_catalogue; 41467_2022_32936_MOESM3_ESM.xlsx-Supplementary_Data_23-Supplementary_Data_22_Colocalization_with_gene_expression_based_on_the_eQTL_Catalogue
Caption: Based on International Classification of Diseases (ICD) diagnosis codes (versions 8, 9, and **1**)  Supplementary Data 1-26
Genes (24): ANAPC1 BANF1 CAPN1 CFL1 CKB CLCN7 COA8 COL4A2 EFEMP2 EHBP1L1 EIF1AD KDR KLC1 LTBP3 MARK3 MUS81 PIGQ RAB20 SPDYC SUPT3H TELO2 TRMT61A XRCC3 ZNRD2
